Paper: PMC12466271
Source: Rummagene, which extracts columns of genes from supplementary tables. Genes are given as human symbols even where the study used another organism, and not in the table's order.

Column: mmc4.xlsx-K1-Gene
Genes (60): SLC25A4, DDX18, RAVER2, VIRMA, BRIX1, ZC3H4, CANX, RBM22, SAMM50, EEF1A1, SACS, B4GALT4, PTBP1, KHDRBS1, RPN1, ZNF326, CHD3, NPM1, RPS15A, ACAD9, DKC1, HNRNPA1, H3C15, WDR74, H3-4, WDR36, UTP20, MYBBP1A, HNRNPH3, HNRNPA3, GAR1, RAVER1, RPL6, PRPF19, HNRNPA0, RPF2, PLEC, SFPQ, RPL5, EXOSC7, HNRNPDL, BAZ1B, ZC3H18, DDX21, ZMYM2, GBF1, H3-3A, NUCLEOLIN, DDX42, RPL36A, SF3B1, KHSRP, PTK2, FBL, U2AF1, XRCC5, SLC25A6, HNRNPU, SLC25A13, KPNA2

Column: mmc4.xlsx-K2-Gene
Genes (39): HNRNPA1, ZNF326, GPX8, PABPC4, SF3B2, RSL1D1, RPL12, ARID5B, PTBP1, H2BC12L, EEF1G, KRT6A, RPL4, PARVB, VIRMA, NTHL1, MTA2, SLC25A6, NPM1, TRAPPC9, VIM, HNRNPD, HMGB2, NDUFS2, DDX5, G3BP1, SLC25A5, BRIX1, IFRD1, H3-3A, RBM27, EEF1A1, HSPD1, PSPC1, HSPA5, H3C15, MIDEAS, ACTN1, FBL

Column: mmc4.xlsx-K3-Gene
Genes (88): LMNB1, DDX21, XRCC5, MAK16, FBL, NUCLEOLIN, RPL7L1, CCT2, NHERF1, RTF1, NIP7, UTP3, BRIX1, DDX52, DDX39B, KTN1, ATP5F1B, TAF15, PTBP1, KHDRBS1, RPS15A, FTSJ3, RPS8, BAZ1B, HSPA1A, DNTTIP2, H2AC4, NIFK, TPR, GNL3, CEBPZ, H3C15, NFKB1, EEF1B2, LLPH, PHB2, RPL32, MYBBP1A, HNRNPA0, METAP1, DKC1, SYNCRIP, HNRNPA3, ATP5F1D, RPL6, ATP5F1A, RPN2, LRPPRC, SLC25A6, HSPA5, NOC3L, EEF1A1, HSPD1, H3-3A, HNRNPDL, SLC25A5, WDR74, CANX, BOD1L1, HNRNPA1, RPF2, RPL27A, HNRNPU, NOP58, HDLBP, SFPQ, CNOT12, SLC25A3, KRT7, NOP14, H1-5, UTP20, NPM1, EHMT1, EEF1G, VDAC1, H2BC12L, RRS1, HNRNPL, PRPF19, VIRMA, PARP1, HSP90AA1, TOMM40, GCN1, TSNAX, VIM, ATAD3B
